Paper: PMC9886283 (part 156 of 238)
Gene lists read by software from the paper's tables and supplementary files (Rummagene). Names were converted to human gene symbols, whatever the organism studied; row order is not kept.

Column: Table1.XLSX-target_module_dn_symbol-Unnamed_112
Caption: Click here for additional data file
Genes (2438): A2M AARS1 AASDHPPT ABCA8 ABCB9 ABCE1 ABCF3 ABCG1 ABHD10 ABHD18 ABI1 ABL1 ABR ABT1 ACACA ACADVL ACAP1 ACAP2 ACAT2 ACE ACKR3 ACKR4 ACOT13 ACOT7 ACOT9 ACOX2 ACP3 ACP5 ACSL1 ACSM5 ACTL6A ACTMAP ACTN1 ACTN4 ACVR1 ACVR2A ADAM22 ADAM30 ADAMTS2 ADAMTS6 ADAMTSL2 ADAP1 ADARB2 ADCY2 ADCY7 ADD2 ADD3 ADGRB1 ADGRG1 ADH1A ADH5 ADI1 ADIPOR2 ADK ADM ADTRP AEN AFAP1 AFG2B AFG3L2 AGER AGFG2 AGO3 AGPAT1 AGPAT2 AHCY AHDC1 AIMP1 AK1 AK2 AKAP6 AKR1A1 AKR7A2 AKR7A3 AKTIP ALAS1 ALDH18A1 ALDH1A3 ALDH3A1 ALDH5A1 ALDH7A1 ALDH9A1 ALDOA ALG3 ALKBH4 ALOXE3 AMD1 AMDHD2 AMIGO2 AMT ANAPC1 ANAPC15 ANAPC5 ANO10 ANP32B ANP32E ANXA1 ANXA2 ANXA3 ANXA4 ANXA6 ANXA7 AOX1 AP1G1 AP3B2 AP3S1 AP4S1 AP5Z1 APAF1 APBA2 APEH APEX1 APIP APOBEC3C APOBEC3G APOBR APOL2 APOL3 APP APRT AQP4 ARAP1 ARAP2 AREL1 ARF1 ARG2 ARHGAP1 ARHGAP11A ARHGAP19 ARHGAP33 ARHGEF10 ARHGEF15 ARHGEF2 ARHGEF4 ARHGEF5 ARHGEF6 ARHGEF9 ARID3A ARL14 ARL6IP1 ARL6IP4 ARMCX4 ARMCX5 ARMCX6 ARMH3 ARNT ARNT2 ARPC1B ARPC4 ARPC5L ARSB ASAP2 ASB8 ASB9 ASCC3 ASF1B ASH2L ASS1 ASXL1 ATAD3A ATF1 ATF6 ATF7IP2 ATG2A ATG3 ATG5 ATIC ATMIN ATOSB ATP1B1 ATP2A2 ATP5IF1 ATP5MC1 ATP5MC3 ATP5ME ATP5PF ATP6AP1 ATP6AP2 ATP6V0A2 ATP6V0E1 ATP6V1D ATP6V1E1 ATRX AUNIP AUP1 AURKA AURKB AVEN AXL B2M B3GALT4 B4GALNT1 BAALC BACE2 BACH2 BAD BAG2 BAG3 BAG5 BAIAP3 BAZ1A BBLN BBOX1 BBX BCL7B BCLAF1 BECN1 BEST1 BET1 BET1L BFSP1 BGN BICDL1 BIN1 BIRC5 BLCAP BLMH BLVRA BMP2K BMS1 BNC2 BNIP3L BOP1 BRCA1 BRCC3 BRD3 BRD8 BRF2 BRINP3 BRPF1 BSDC1 BSN BTN3A3 BUB1 BUD23 C10orf88 C11orf21 C11orf58 C19orf53 C1D C1QBP C1orf50 C2CD5 C2orf72 C3 C5orf15 C6orf47 C9orf78 CA8 CAAP1 CACNA1C CACNB1 CACNG4 CAD CALCRL CALU CALY CAMK1D CAMKV CANT1 CAP1 CAPN10 CAPN11 CAPN2 CAPNS1 CAPZA1 CARD14 CARHSP1 CARS2 CASKIN2 CAST CAVIN1 CBFB CBLB CBX3 CBX6 CCDC177 CCDC25 CCDC28A CCDC81 CCDC86 CCDC93 CCIN CCL23 CCN5 CCNA2 CCNB1IP1 CCNC CCND1 CCNE1 CCNF CCNG1 CCNH CCPG1 CCR1 CCR4 CCRL2 CCT2 CCT3 CCT4 CCT5 CCT6A CCT7 CD1A CD2BP2 CD37 CD40 CD59 CD7 CD74 CD81 CD82 CDA CDC20 CDC25B CDC25C CDC37L1 CDC42BPA CDC42EP4 CDC6 CDC7 CDCA3 CDCA4 CDH13 CDH15 CDH4 CDH5 CDIP1 CDK1 CDK10 CDK12 CDK13 CDK19 CDK2AP2 CDK4 CDK5R2 CDK7 CDKAL1 CDKL2 CDKL3 CDKN1A CDKN2C CDKN3 CELSR3 CENPA CENPF CENPI CENPM CENPU CEP295 CEP55 CEP68 CEP70 CETN3 CFAP20 CFAP45 CFAP46 CFAP74 CFD CGGBP1 CHAD CHCHD3 CHD1 CHD3 CHEK2 CHERP CHL1 CHMP2A CHMP4A CHMP7 CHPT1 CHST11 CHSY1 CHTOP CIAO3 CIAPIN1 CIB2 CIDEA CIRBP CISD1 CKAP2 CKAP4 CKAP5 CKS2 CLCA4 CLCC1 CLCF1 CLCN7 CLDN1 CLDN10 CLDN4 CLEC2D CLIC1 CLIC4 CLINT1 CLIP3 CLK3 CLMN CLN3 CLN6 CLSTN1 CLSTN2 CLU CMA1 CMC2 CNDP2 CNIH1 CNIH4 CNKSR1 CNOT1 CNOT4 CNOT7 CNP CNTN2 COA3 COA4 COASY COG4 COG7 COIL COL13A1 COL1A2 COL5A3 COL6A2 COL8A2 COL9A2 COLGALT1 COMMD3 COPG1 COQ2 COQ9 COTL1 COX11 COX15 COX16 COX5A COX6A1 COX6B1 COX7A2L COX7C COX8A CPE CPLX2 CPM CPNE7 CPOX CPPED1 CPQ CPSF6 CPTP CR2 CRABP2 CRHBP CRHR1 CRISP2 CRISPLD2 CRY2 CRYL1 CRYZ CRYZL1 CSE1L CSF1 CSF3R CSNK1A1 CSRP1 CSRP2 CSTF1 CTBS CTC1 CTDNEP1 CTDSPL CTNND1 CTPS2 CTSC CTSL CTSO CTSZ CUEDC1 CUEDC2 CUL4A CUL4B CUTC CXCL9 CXXC4 CYB5R1 CYLD CYP20A1 CYP2C9 CYP2D6 CYP39A1 CYP3A4 CYP4F11 CYREN CYTH2 DAB2 DAG1 DAGLA DAPP1 DARS1 DBF4 DBF4B DBN1 DBP DCAF4 DCLK2 DCTN2 DCX DDB2 DDIT3 DDR1 DDX18 DDX21 DDX24 DDX25 DDX46 DDX47 DELE1 DENND1B DENND2A DENR DEPDC5 DERA DERL2 DEXI DGKG DGUOK DHCR7 DHODH DHRS7 DHRS9 DHX29 DHX38 DIDO1 DIO1 DIPK1A DIPK2B DIXDC1 DKC1 DKK1 DLD DLEC1 DLGAP5 DLL3 DLST DMAC2L DMPK DMXL2 DNAAF5 DNAH7 DNAI2 DNAI4 DNAJA1 DNAJA3 DNAJB1 DNAJC11 DNAJC17 DNAJC2 DNAJC22 DNAJC9 DNM1L DNM3 DNMT3A DNPH1 DNTTIP2 DOCK3 DOCK4 DOCK9 DOK2 DOK4 DPF2 DPH5 DPM1 DPP3 DPP6 DRG1 DSG2 DSTN DSTYK DTX2 DTX3 DTYMK DUOX1 DUS4L DUSP11 DUSP14 DUSP4 DUT DVL1 DVL3 DXO DYNC1I2 DYNLRB1 DYRK1B DYRK4 E2F1 E4F1 EBNA1BP2 ECH1 ECHDC3 ECHS1 ECI2 ECT2 EDEM1 EDF1 EDN1 EDNRA EEF1A1 EEF1A2 EEF1AKMT3 EEF1B2 EEF1D EFCAB11 EFCAB14 EFEMP1 EFHD1 EFNB1 EFS EGFL6 EGLN1 EGLN3 EHBP1 EHD2 EHD4 EHF EHMT1 EIF1 EIF2D EIF2S2 EIF3B EIF3L EIF4A1 EIF4B EIF4EBP1 EIF4G1 EIF4G3 EIF4H EIF5 ELAPOR1 ELF1 ELK3 ELOA ELOVL5 ELP4 EMC3 EMC8 EML2 EML4 EMP2 ENDOG ENGASE ENOPH1 ENOSF1 ENTPD1 ENTPD4 EP400 EPAS1 EPHB1 EPHB4 EPHX1 EPRS1 EPS15L1 ERAL1 ERAP1 ERC1 ERCC5 ERF ERGIC3 ERO1B ESD ESM1 ETAA1 ETFB ETNPPL ETS1 ETV3 ETV7 EVL EXO1 EXOC1 EXOC3 EXOC7 EXOSC2 EXOSC9 EXT1 EZH1 EZH2 F12 FAAP100 FABP3 FABP4 FABP5 FABP7 FAH FAM114A2 FAM117A FAM149A FAM163A FAM20B FAM216A FAM53C FAM8A1 FANCL FASTKD1 FASTKD4 FAU FBL FBLN1 FBLN2 FBP1 FBXL6 FBXO21 FBXO22 FBXO28 FBXO3 FBXO38 FBXO42 FBXO9 FBXW7 FCER1A FCGR2C FCRL2 FEN1 FEZ1 FEZ2 FGD2 FGF12 FGR FICD FILIP1L FKBP10 FKBP11 FKBP1A FKBP3 FKRP FLOT2 FLT1 FMOD FN3KRP FNDC4 FOLR2 FOLR3 FOXC2 FOXD2 FOXE1 FOXF2 FOXI1 FOXJ3 FOXM1 FRMD4B FRMPD4 FRS3 FSTL3 FTL FTSJ3 FUT9 FXYD5 FZD1 FZD4 FZD6 G6PC3 G6PD GAA GABBR1 GABPB1 GABRA3 GABRA4 GABRB1 GABRD GABRG2 GADD45A GADD45GIP1 GAGE1 GALE GALK1 GALNT10 GALNT11 GAMT GAR1 GART GAS7 GATA6 GATAD1 GATAD2A GATD3 GBP2 GCFC2 GCK GCLM GCN1 GCNT1 GDAP1L1 GDAP2 GDF15 GDPD3 GEMIN2 GEMIN4 GET1 GFOD2 GFPT1 GFUS GGA1 GGNBP2 GGT1 GIMAP6 GJA1 GJC2 GLB1 GLO1 GLOD4 GLRX GLRX3 GMDS GMEB1 GMEB2 GMIP GMPPA GNAI2 GNB5 GNE GNPDA1 GNPTAB GOLGA7 GOLT1B GORASP2 GPATCH1 GPATCH2 GPATCH2L GPC4 GPI GPM6B GPN3 GPR137B GPR157 GPR161 GPR20 GPR37L1 GPR85 GPRIN2 GPX1 GRAMD1B GRB2 GRB7 GRIK4 GRIN2C GRK4 GRK5 GRN GRSF1 GSAP GSDMB GSE1 GSN GSPT2 GSTA1 GSTK1 GSTM4 GTF2A2 GTF2E1 GTF2E2 GTF2F1 GTF2H4 GTF2H5 GTF3C3 GTF3C4 GTF3C5 GTPBP8 GTSE1 GZMK H1-10 H1-2 H2AC18 H2AJ H2BC12 H2BC21 HACD3 HADH HARS2 HAUS4 HAX1 HBP1 HCFC1R1 HDAC1 HDAC2 HDAC6 HDDC2 HDHD3 HES2 HEXA HGD HGH1 HIC1 HIGD1A HIGD2A HINT1 HIPK1 HIPK2 HK3 HMG20B HMGA1 HMGB2 HMGB3 HMGCL HMGCS1 HMMR HMOX1 HNMT HNRNPDL HOOK1 HOOK2 HOXA6 HOXB5 HOXC8 HOXD10 HPCA HPCAL4 HPD HPRT1 HPS4 HPS5 HPSE2 HRAS HRH3 HRK HROB HS3ST1 HS3ST3A1 HS6ST1 HSBP1 HSD17B10 HSD17B14 HSP90AA1 HSP90AB1 HSPA8 HSPA9 HSPB1 HSPB3 HSPBAP1 HSPD1 HSPE1 HSPG2 HSPH1 HTN3 HYOU1 IARS1 IARS2 ICAM3 ICMT IDH1 IDS IDUA IER3 IFIH1 IFNAR1 IFRD2 IFT20 IFT22 IFT56 IFT88 IGF1 IGF1R IGF2R IGFBP4 IGFBP7 IKZF1 IL10RA IL11 IL15 IL15RA IL17RA IL17RB IL17RC IL22RA1 IL36G IL36RN ILK IMPA2 INPP1 INPP5A INTS14 INTS3 IPO5 IPO7 IQGAP1 IQSEC1 IQSEC2 IQSEC3 IRAK1 IRF9 IRS1 ISOC2 ITGA1 ITGA4 ITGA9 ITGAE ITGAV ITGB2 ITGB5 ITGB8 ITGBL1 ITM2B ITPR3 JADE1 JAM2 JCHAIN JHY JMJD4 JPT1 KANK2 KANK3 KANSL2 KAT5 KAT7 KATNA1 KAZALD1 KBTBD11 KCNA1 KCNG1 KCNH6 KCNJ2 KCNJ8 KCNMB2 KCNN2 KCNN4 KCTD15 KCTD17 KCTD3 KCTD7 KDELR2 KDELR3 KDM2A KDM3A KDM4D KDM7A KDR KEAP1 KHDRBS1 KHDRBS2 KIF15 KIF18B KIF1A KIF20A KIF2A KIF2C KIF3B KIF3C KIF4A KIF5B KIFBP KIFC1 KIRREL1 KL KLF10 KLF13 KLF3 KLF7 KLF8 KLHDC8A KLHL26 KLK1 KLK7 KNOP1 KPNA2 KPNA5 KPNA6 KRAS KRCC1 KRT10 KRT17 KRT23 KRT7 KRT76 KRT8 KYAT1 L2HGDH LAGE3 LAIR1 LAMA2 LAMB1 LAMB2 LAMC1 LAMC3 LANCL1 LAP3 LAPTM4B LAPTM5 LARP4 LASP1 LBR LCOR LDB2 LDB3 LDHB LDLRAP1 LETM1 LGALS3BP LGALS4 LGALS8 LGALS9 LGMN LHCGR LIAS LILRA3 LILRB2 LILRB5 LIMCH1 LIMK2 LIMS1 LIMS2 LIN7B LIPE LIPG LMAN1 LMAN2 LMNB2 LMOD1 LONP1 LOX LOXL2 LPAR2 LPGAT1 LPP LRCH3 LRP10 LRRC2 LRRC41 LRRC47 LRRFIP2 LSAMP LSM1 LSM2 LSM3 LSM4 LSM5 LSM6 LSP1 LTB LTB4R LTBP3 LUM LUZP1 LY6G6C LY6H LY75 LY96 LYPLA2 LYRM4 LZTFL1 LZTS1 MACF1 MACO1 MAD1L1 MAGEL2 MALT1 MAN1A2 MAN2B1 MANEA MAOB MAP2K3 MAP2K5 MAP3K3 MAP3K4 MAP3K6 MAP3K7 MAP3K7CL MAP4 MAP4K1 MAP4K2 MAPK1 MAPK1IP1L MAPK7 MAPK8IP2 MAPRE3 MARK3 MAST1 MAST2 MATCAP2 MAU2 MBTD1 MCC MCF2 MCM10 MCM2 MCM3 MCM4 MCOLN3 MCTS1 MCUR1 MDM4 ME1 MECOM MED16 MED21 MED6 MED8 MELK MEOX2 MERTK MEST MET METTL13 METTL18 METTL25B METTL8 MFSD6 MGRN1 MGST3 MICAL3 MICB MID1 MID2 MILR1 MINK1 MIOS MIS18A MKNK2 MKRN1 MKRN2 MLEC MLF1 MLH3 MLST8 MLX MMADHC MMP15 MMP19 MMP24 MMP28 MMP3 MNAT1 MOB1A MOB3B MOCS1 MOCS2 MOG MOGS MORF4L2 MPHOSPH8 MPI MPRIP MPST MPV17 MR1 MREG MRM1 MRM3 MROH7 MRPL12 MRPL17 MRPL19 MRPL2 MRPL20 MRPL24 MRPL3 MRPL42 MRPL58 MRPS11 MRPS16 MRPS2 MRPS22 MRPS27 MRPS28 MRPS30 MRPS31 MS4A2 MSANTD2 MSH6 MSL2 MSMO1 MSR1 MSRB1 MSRB2 MST1R MSX1 MTDH MTERF3 MTG1 MTHFD1 MTHFD2 MTMR12 MTO1 MTPAP MTSS1 MTUS2 MXRA7 MYBL2 MYBPH MYC MYCBP MYCL MYCT1 MYF5 MYL5 MYO19 MYO1D MYO5A MYO9B MYOF MYOT MYT1 N4BP1 N4BP2L2 N4BP3 NAAA NACAD NADSYN1 NAE1 NAGA NAGLU NALF2 NAMPT NARF NBR1 NCAPD2 NCAPG2 NCAPH NCAPH2 NCBP2 NCF4 NCKIPSD NCOA2 NCOA3 NCSTN NDC1 NDN NDNF NDOR1 NDP NDRG4 NDUFA1 NDUFAF1 NDUFB11 NDUFB3 NDUFB6 NDUFV1 NEDD4 NEIL3 NEK2 NEK7 NELFB NELFE NELL2 NET1 NETO2 NEU3 NFE2L1 NFE2L2 NFIB NFKB2 NFKBIL1 NHEJ1 NHERF2 NID1 NIN NINJ2 NIPBL NIPSNAP1 NISCH NIT2 NKG7 NKIRAS2 NLGN4X NLRP2 NME3 NME4 NMT1 NMU NOC3L NOL11 NOL8 NONO NOP16 NOP2 NOP56 NOSIP NOTCH1 NOTCH3 NOTCH4 NOVA2 NPDC1 NPHP4 NPM1 NPM3 NPTX1 NPTX2 NQO2 NR2C1 NR2E1 NR2F6 NRGN NRIP1 NRIP2 NRIP3 NRL NRXN2 NSD1 NSL1 NSUN5 NTF3 NTHL1 NTM NUBP2 NUCB1 NUCKS1 NUCLEOLIN NUDCD3 NUP107 NUP133 NUP205 NUP43 NUP62 NUP85 NUP88 NUP93 NUP98 NUSAP1 NVL NXPH4 NXT2 ODF2 OGDHL OGFOD3 OGFR OGFRL1 OIP5 OR10H3 ORAI2 ORAI3 ORC6 OSBPL9 OSGIN1 OVOL1 OXCT1 OXLD1 P2RX4 P3H3 PABPC1 PABPC4 PACC1 PACS1 PAFAH1B3 PAFAH2 PAK1IP1 PAK4 PAPOLA PAPSS2 PARD3 PARP1 PARP2 PARPBP PBK PBX1 PBXIP1 PCBD1 PCBP4 PCCB PCDH7 PCDHA9 PCDHB6 PCGF1 PCGF2 PCGF3 PCM1 PCMT1 PCMTD2 PCNA PCNP PCNX1 PCSK1N PCTP PCYT1A PCYT1B PCYT2 PDCD11 PDCD5 PDE1C PDE6B PDE7B PDE9A PDGFA PDGFD PDHB PDHX PDIA2 PDK3 PDLIM7 PDS5A PDSS1 PDXDC1 PDZK1IP1 PEBP1 PECR PELI2 PEMT PEPD PER2 PEX11B PEX19 PEX26 PEX5L PFAS PFDN2 PFKM PFKP PFN1 PGAP3 PGAP4 PGM5 PHB2 PHF20L1 PHF7 PHGDH PHIP PHKB PHLDB1 PHLPP2 PI4K2A PICALM PICK1 PIGB PIGP PIGT PIK3R1 PIK3R4 PILRB PIM1 PIN1 PIR PITPNB PITRM1 PJA2 PKIA PKN2 PKNOX2 PLA2G15 PLA2G2A PLA2G4A PLA2G6 PLA2G7 PLCB2 PLCH2 PLCL1 PLD3 PLEKHA6 PLEKHB2 PLEKHH3 PLEKHM1 PLIN3 PLK1 PLOD1 PLOD2 PLOD3 PLP2 PLPP2 PLPPR1 PLPPR4 PLSCR4 PLVAP PLXNA2 PLXNB1 PLXND1 PMAIP1 PMEPA1 PMF1 PMM2 PMPCA PMVK PNKP PNMA1 PNMA2 PNP POLA1 POLA2 POLD1 POLE3 POLL POLM POLR1D POLR2B POLR2E POLR2F POLR2I POLR2L POLR3D POLR3K POLRMT POMP PON2 POP1 POP5 POU3F3 PPA2 PPARA PPCS PPFIBP2 PPIA PPIC PPIH PPM1H PPP1CA PPP1R10 PPP1R14B PPP1R15A PPP1R26 PPP1R37 PPP1R3A PPP2R1A PPP2R2A PPP2R5A PPP2R5D PPP2R5E PPP3CC PPP6R3 PPRC1 PPT1 PQBP1 PRAF2 PRC1 PRDM13 PRDM2 PRDM4 PRDX1 PRDX2 PRELID3A PRELP PRIM1 PRKAA2 PRKACA PRKAR1B PRKAR2A PRKCB PRKCD PRKCG PRKCI PRKCQ PRKDC PRLR PRMT1 PRMT3 PRMT5 PROCR PROM1 PROS1 PROSER1 PRPF4 PRPS1 PRPS2 PRPSAP1 PRR16 PRR36 PRR5 PRRC2C PRSS23 PRSS53 PSD4 PSG2 PSIP1 PSMA3 PSMA7 PSMB1 PSMB3 PSMB4 PSMB5 PSMB6 PSMB8 PSMD10 PSMD11 PSMD12 PSMD2 PSMD3 PSMD4 PSMD8 PSMD9 PSME2 PSME3 PSME3IP1 PSME4 PSMG1 PSPH PSTPIP2 PTCD1 PTCD2 PTDSS1 PTER PTGES3 PTGS1 PTH1R PTMS PTN PTOV1 PTP4A1 PTP4A2 PTPN12 PTPN3 PTPN4 PTPRD PTPRH PTPRT PTTG1 PUF60 PURA PUS7 PUS7L PWP1 PYGL PYGM QDPR QKI RAB11A RAB11B RAB11FIP5 RAB28 RAB29 RAB32 RAB3D RAB5A RAB5IF RABEP2 RACGAP1 RAD1 RAD23B RAD51 RAD51D RAD52 RAD54B RADX RAE1 RALB RALY RALYL RAN RANBP2 RANBP3 RAP1GAP RAPSN RARG RASGRF1 RASGRP1 RASGRP3 RASSF2 RBBP4 RBCK1 RBFOX2 RBM14 RBM22 RBM28 RBM42 RBM5 RBM8A RBP1 RCAN1 RCBTB2 RCHY1 RCN2 RCOR1 RDH11 RDX RECQL RELA RENBP RETREG3 REV1 RFC2 RFK RFWD3 RFX3 RGCC RGN RGS11 RHBDF2 RHEB RHOC RHOT2 RIC3 RIF1 RIGI RIMBP2 RIMS3 RIOX2 RIPK1 RITA1 RMC1 RNASEH1 RND3 RNF115 RNF122 RNF125 RNF141 RNF167 RNF19A RNF39 RNF41 RNF44 RNF7 RNFT2 RNMT RNPEP RNPS1 ROBO4 RPA1 RPA3 RPAP1 RPE RPH3AL RPIA RPL11 RPL13A RPL14 RPL15 RPL18 RPL23A RPL24 RPL26 RPL27 RPL28 RPL30 RPL31 RPL32 RPL35A RPL36 RPL36AL RPL37A RPL38 RPL5 RPL6 RPL7A RPLP1 RPLP2 RPN1 RPS12 RPS14 RPS19 RPS2 RPS20 RPS23 RPS24 RPS25 RPS27 RPS27L RPS29 RPS3A RPS4X RPS4Y1 RPS7 RPS8 RPSA RRAGA RRAGB RRAGC RRM1 RRM2 RRP1 RRP1B RRP7A RRS1 RSF1 RTN2 RTRAF RUNDC3B RUVBL1 RUVBL2 RWDD1 RWDD2B RXRG RXYLT1 S100A11 S100A14 S100A4 S100A6 S100A8 SACS SAE1 SAMD4A SARAF SASH1 SCAF8 SCAMP3 SCAND1 SCAP SCARB1 SCARF1 SCGB1D2 SCGN SCMH1 SCN1B SCN4A SCNM1 SCNN1B SCNN1D SCP2 SCRN1 SDF2 SDHB SDS SEC11A SEC13 SEC23IP SEC31A SEC61A1 SEL1L SEMA3B SEMA4D SEMA6A SENP7 SERBP1 SERF2 SERPINB6 SERPINE2 SERTAD3 SET SETD1A SETD2 SETD3 SETDB1 SEZ6L SF3A3 SF3B1 SF3B3 SF3B4 SF3B5 SFRP1 SGCB SGPL1 SGTA SH2B1 SH2D1A SH3GL1 SH3GL3 SHB SHCBP1 SHFL SHLD2 SHMT1 SHOC2 SHQ1 SIAH2 SIRPA SIRT1 SIX2 SKA1 SKAP2 SKP1 SKP2 SLAMF1 SLBP SLC10A3 SLC11A1 SLC11A2 SLC12A5 SLC14A1 SLC1A2 SLC1A6 SLC20A1 SLC22A3 SLC22A5 SLC25A11 SLC25A22 SLC25A28 SLC25A4 SLC25A46 SLC25A6 SLC27A2 SLC27A5 SLC27A6 SLC2A3 SLC2A9 SLC31A1 SLC35A5 SLC38A7 SLC3A2 SLC4A3 SLC66A2 SLC67A2 SLC6A14 SLC6A9 SLC75A1 SLC7A1 SLC7A10 SLC7A11 SLC7A4 SLC7A7 SLC8B1 SLC9A2 SLC9A8 SLC9D1 SLIRP SMAGP SMARCAL1 SMARCB1 SMARCE1 SMC3 SMC4 SMG1 SMNDC1 SMPX SMS SMYD5 SNAI1 SNAI2 SNAP23 SNAPC1 SNAPC3 SNAPC5 SNF8 SNPH SNRPA1 SNRPB SNRPD1 SNRPE SNRPF SNRPN SNTB2 SNU13 SNX1 SNX13 SNX17 SNX6 SOCS7 SOD1 SORBS3 SORL1 SOS1 SOX13 SOX18 SOX3 SPA17 SPACA9 SPAG1 SPAG5 SPATS2L SPCS3 SPDEF SPHK2 SPI1 SPINT1 SPOCK3 SPOUT1 SPR SPRR1A SPRY1 SPRYD7 SPTAN1 SPTB SPTBN1 SPTLC1 SPX SRD5A1 SRI SRM SRP54 SRP72 SRSF1 SRSF3 SRSF5 SRSF7 SS18L1 SSB SSBP1 SSNA1 SSR1 SSR2 SSX2IP ST3GAL1 ST3GAL2 ST8SIA3 ST8SIA4 STAG3 STAMBP STAT2 STAT5B STAU2 STEEP1 STIM1 STK25 STK39 STK4 STMN1 STRN4 STT3A STUB1 STX10 STX4 STX7 STXBP1 SUB1 SUCO SUPT7L SUSD4 SUV39H1 SUZ12 SWAP70 SYNDIG1 SYNGR2 SYNGR3 SYNRG SYPL1 SYT13 TAB2 TACC3 TACO1 TAF13 TAF4B TAF6L TALDO1 TAPBPL TARBP2 TARS1 TBC1D17 TBC1D4 TBC1D5 TBP TBX6 TBXA2R TBXAS1 TCAF1 TCF4 TCIM TCL1A TCTN1 TDG TECR TEF TENT4A TENT5A TESK1 TESK2 TET3 TEX261 TEX264 TFAM TFB2M TFDP1 TFF3 TFG TFPI2 TGFB1 TGFB1I1 TGFB2 TGM3 THAP11 THBS3 THEM6 THOC2 THOC6 THOP1 TIAL1 TIMELESS TIMM23 TIMM44 TIMM9 TIMP1 TIMP4 TIPIN TIPRL TJAP1 TK1 TLCD3A TLE1 TLK2 TLR8 TM4SF1 TM9SF4 TMA16 TMBIM4 TMCC1 TMCO1 TMED10 TMED2 TMED3 TMEM109 TMEM121 TMEM131L TMEM132A TMEM158 TMEM168 TMEM183A TMEM184B TMEM185B TMEM204 TMEM231 TMEM243 TMEM259 TMEM35A TMEM39B TMEM50A TMEM53 TMEM97 TMLHE TMPRSS3 TMSB10 TMX1 TMX2 TNFRSF10B TNFRSF17 TNFRSF21 TNFSF15 TNIP1 TNIP2 TNN TOM1 TOMM34 TOMM70 TOP2A TOP3B TOR1AIP1 TP53 TP53BP1 TP53BP2 TPD52L1 TPD52L2 TPI1 TPO TPR TPT1 TPX2 TRAF3 TRAF3IP2 TRAK1 TRAK2 TRAPPC4 TRAPPC6A TRAPPC8 TRDMT1 TRIAP1 TRIB1 TRIB3 TRIM26 TRIM28 TRIM37 TRIM46 TRIM62 TRIP10 TRIP6 TRMT11 TRMT112 TRMT61B TROAP TRPC4 TRPC6 TRPM4 TRPS1 TRPV2 TSC22D3 TSEN2 TSEN34 TSKS TSPAN14 TSPAN2 TSPAN3 TSPAN31 TSPAN4 TSPYL1 TSR1 TSR3 TTC1 TTC31 TTI2 TTK TTLL4 TUBA1A TUBA4A TUBB3 TUBB4A TUBD1 TUBGCP3 TUFM TUG1 TUT4 TUT7 TVP23B TXLNA TXN2 TXNDC15 TXNL4A TXNRD1 TYMS TYRO3 U2AF2 UBA2 UBAP1 UBE2B UBE2C UBE2D3 UBE2I UBE2K UBE2L6 UBE2O UBE2S UBE3C UBR2 UBR7 UBXN2B UCK2 UEVLD UFD1 UGCG UGP2 UNC119B UNC13A UNC13B UNC5B UNC5C UPP1 UQCC1 UQCR10 UQCRC2 UQCRFS1 URGCP USE1 USF2 USP10 USP11 USP21 USP4 USP48 USP49 USP7 USP8 UTP20 UVRAG VAC14 VAPB VAT1 VCL VCP VCPIP1 VDAC1 VDR VEGFD VNN1 VPS11 VPS13C VPS13D VPS4A VPS51 VPS53 VRK1 VSIG10 VTI1B VTN VWA5A WAC WASHC4 WASHC5 WBP1L WDCP WDR1 WDR18 WDR43 WDTC1 WFDC1 WHR1 WHRN WIPF1 WIPF2 WNT7A WRAP53 WRAP73 WT1 WWC3 XBP1 XDH XPNPEP2 XPO1 XPO6 XRCC5 XYLT2 YIF1A YJU2B YME1L1 YPEL1 YTHDF1 YTHDF2 ZBED1 ZC2HC1A ZC3H11A ZC3H14 ZC4H2 ZCCHC24 ZCCHC4 ZDHHC24 ZFAND1 ZFAND3 ZFAND5 ZFAND6 ZFHX3 ZFHX4 ZFR2 ZFYVE26 ZFYVE9 ZIC1 ZKSCAN3 ZKSCAN4 ZKSCAN8 ZMAT4 ZMIZ2 ZMPSTE24 ZMYM3 ZMYM4 ZNF10 ZNF132 ZNF133 ZNF135 ZNF140 ZNF146 ZNF154 ZNF180 ZNF22 ZNF234 ZNF250 ZNF253 ZNF274 ZNF282 ZNF302 ZNF331 ZNF34 ZNF385D ZNF419 ZNF432 ZNF440 ZNF460 ZNF467 ZNF536 ZNF550 ZNF606 ZNF609 ZNF654 ZNF667 ZNF668 ZNF672 ZNF675 ZNF75D ZNF79 ZNF804A ZNF821 ZNF839 ZSCAN18 ZSCAN5A ZSWIM8
